Paper: PMC9046676 (part 2 of 2)
Source: Rummagene, which extracts columns of genes from supplementary tables. Genes are given as human symbols even where the study used another organism, and not in the table's order.

Column: Table1.XLSX-Supplementary_Table_6-Unnamed_7
Caption: Click here for additional data file
Genes (48): ACSL1 AGA ANKRD37 ASB5 CASP3 CCDC110 CDKN2AIP CENPU CFAP96 CFAP97 CLDN22 CLDN24 CYP4V2 DCTD DUX4 ENPP6 F11 FAM149A FAT1 FRG1 FRG2 GPM6A HELT ING2 IRF2 KLKB1 LRP2BP MTNR1A NEIL3 PDLIM3 PRIMPOL RWDD4 SLC25A4 SNX25 SORBS2 SPATA4 SPCS3 STOX2 TENM3 TLR3 TRAPPC11 TRIML1 TRIML2 UFSP2 VEGFC WDR17 WWC2 ZFP42

Column: Table1.XLSX-Supplementary_Table_6-Unnamed_8
Caption: Click here for additional data file
Genes (106): ACAT2 AFDN AGPAT4 AKAP12 ARID1B C6orf118 C6orf120 CCDC170 CCR6 CEP43 CLDN20 CNKSR3 DACT2 DCPH1 DLL1 DYNLT1 DYNLT2 ERMARD ESR1 EZR FAM120B FBXO5 FNDC1 FRMD1 GINM1 GPR31 GTF2H5 IGF2R IPCEF1 IYD KATNA1 KIF25 LATS1 LPA LRP11 MAP3K4 MAS1 MPC1 MRPL18 MTHFD1L MTRF1L MYCT1 NOX3 NUP43 OPRM1 PACRG PCMT1 PDCD2 PDE10A PHF10 PLEKHG1 PLG PNLDC1 PPIL4 PPP1R14C PRKN PRR18 PSMB1 QKI RAET1E RAET1G RAET1L RGS17 RMND1 RNASET2 RPS6KA2 RSPH3 SAMD5 SASH1 SCAF8 SERAC1 SFT2D1 SLC22A1 SLC22A2 SLC22A3 SMOC2 SNX9 SOD2 STXBP5 SUMO4 SYNE1 SYNJ2 SYTL3 TAB2 TAGAP TBP TBXT TCP1 TFB1M THBS2 TIAM2 TMEM181 TMEM242 TTLL2 TULP4 ULBP1 ULBP2 ULBP3 UNC93A UST VIP WDR27 WTAP ZBTB2 ZC3H12D ZDHHC14

Column: Table1.XLSX-Supplementary_Table_6-Unnamed_9
Caption: Click here for additional data file
Genes (112): ADAM28 ADAM7 ADAMDEC1 ADRA1A ASAH1 ATP6V1B2 BIN3 BMP1 BNIP3L C8orf58 CCAR2 CCDC25 CDCA2 CHMP7 CHRNA2 CLU CNOT7 CSGALNACT1 DCTN6 DMTN DOCK5 DOK2 DPYSL2 DUSP4 EBF2 EGR3 ELP3 ENTPD4 EPHX2 ESCO2 EXTL3 FBXO16 FGF17 FGF20 FGL1 FHIP2B FZD3 GFRA2 GNRH1 GSR GTF2E2 HMBOX1 HR INTS10 INTS9 KCTD9 KIF13B LEPROTL1 LGI3 LOXL2 LPL LZTS1 MBOAT4 MICU3 MSR1 MTMR7 MTUS1 NAT1 NAT2 NEFL NEFM NKX2-6 NKX3-1 NPM2 NUDT18 NUGGC PBK PCM1 PDGFRL PDLIM2 PEBP4 PHYHIP PIWIL2 PNMA2 PNOC POLR3D PPP2CB PPP2R2A PPP3CC PSD3 PTK2B PURG R3HCC1 RBPMS REEP4 RHOBTB2 SARAF SCARA3 SCARA5 SFTPC SH2D4A SLC18A1 SLC25A37 SLC39A14 SLC7A2 SMIM18 SORBS3 STC1 STMN4 TEX15 TNFRSF10A TNFRSF10B TNFRSF10C TNFRSF10D TRIM35 TUSC3 UBXN8 VPS37A WRN XPO7 ZDHHC2 ZNF395

Column: Table1.XLSX-Supplementary_Table_6-Unnamed_12
Caption: Click here for additional data file
Genes (271): AASDHPPT ABCG4 ACAD8 ACAT1 ACRV1 ADAMTS15 ADAMTS8 ALG9 ALKBH8 ANGPTL5 ANKK1 APLP2 APOA1 APOA4 APOA5 APOC3 ARCN1 ARHGAP20 ARHGAP32 ARHGAP42 ARHGEF12 ATM ATP5MG B3GAT1 BACE1 BARX2 BCL9L BCO2 BIRC2 BIRC3 BLID BSX BTG4 BUD13 C11orf52 C11orf65 C11orf71 C11orf87 C1QTNF5 C2CD2L CADM1 CARD16 CARD18 CASP1 CASP12 CASP4 CASP5 CBL CCDC15 CD3D CD3E CD3G CDON CENATAC CEP126 CEP164 CFAP300 CFAP68 CHEK1 CLDN25 CLMP CNTN5 CRTAM CRYAB CUL5 CWF19L2 CXCR5 DCPS DCUN1D5 DDI1 DDX10 DDX25 DDX6 DIXDC1 DLAT DPAGT1 DRC12 DRD2 DSCAML1 DYNC2H1 EI24 ELMOD1 ESAM ETS1 EXPH5 FDX1 FDXACB1 FEZ1 FLI1 FOXR1 FOXRED1 FXYD2 FXYD6 FXYD6-FXYD2 FYRD1 GLB1L2 GLB1L3 GRAMD1B GRIA4 GRIK4 GUCY1A2 H2AX HEPACAM HEPN1 HINFP HMBS HOATZ HSPA8 HSPB2 HTR3A HTR3B HYLS1 HYOU1 IFT46 IGSF9B IL10RA IL18 JAM3 JAML JHY KBTBD3 KCNJ1 KCNJ5 KIRREL3 KMT2A LAYN MCAM MMP1 MMP10 MMP12 MMP13 MMP20 MMP27 MMP3 MMP7 MMP8 MPZL2 MPZL3 MSANTD2 MSANTD4 NCAM1 NCAPD3 NECTIN1 NFRKB NHERF4 NKAPD1 NLRX1 NNMT NPAT NRGN NTM NXPE1 NXPE2 NXPE4 OAF OPCML OR10G4 OR10G7 OR10G8 OR10G9 OR10S1 OR4D5 OR6M1 OR6T1 OR6X1 OR8A1 OR8B12 OR8B2 OR8B3 OR8B4 OR8B8 OR8D1 OR8D2 OR8D4 OR8G1 OR8G5 PAFAH1B2 PANX3 PATE1 PATE2 PATE3 PATE4 PCSK7 PDGFD PGR PHLDB1 PIH1D2 PKNOX2 PLET1 POGLUT3 POU2AF1 POU2AF2 POU2AF3 POU2F3 PPP2R1B PRDM10 PTS PUS3 RAB39A RBM7 RDX REXO2 RNF214 RNF26 ROBO3 ROBO4 RPS25 RPUSD4 SC5D SCN2B SCN3B SCN4B SDHD SIAE SIDT2 SIK2 SIK3 SIRAL1 SLC35F2 SLC37A2 SLC37A4 SLN SMIM35 SNX19 SORL1 SPA17 SPATA19 SRPRA ST14 ST3GAL4 STT3A TAGLN TBCEL TECTA TEX12 THY1 THYN1 TIMM8B TIRAP TLCD5 TMEM123 TMEM218 TMEM225 TMEM25 TMEM45B TMPRSS13 TMPRSS4 TMPRSS5 TP53AIP1 TRAPPC4 TREH TRIM29 TRPC6 TTC12 TTC36 UBASH3B UBE4A UPK2 USP2 USP28 VPS11 VPS26B VSIG2 VWA5A YAP1 ZBTB16 ZBTB44 ZC3H12C ZNF202 ZPR1 ZW10

Column: Table1.XLSX-Supplementary_Table_6-Unnamed_13
Caption: Click here for additional data file
Genes (106): ABCG2 ABRAXAS1 AFF1 AFM AFP ALB ANKRD17 ANTXR2 ANXA3 AREG ARHGAP24 ART3 BMP2K BMP3 BTC C4orf36 CCDC158 CCNG2 CCNI CDKL2 CDS1 CFAP299 CNOT6L COPS4 COQ2 COX18 CXCL1 CXCL10 CXCL11 CXCL13 CXCL2 CXCL3 CXCL5 CXCL6 CXCL8 CXCL9 DMP1 DSPP ENOPH1 EPGN EREG FAM13A FAM47E FAM47E-STBD1 FGF5 FRAS1 G3BP2 GK2 GPAT3 GPRIN3 HELQ HERC3 HERC5 HERC6 HNRNPD HNRNPDL HPSE HSD17B11 HSD17B13 IBSP KLHL8 LIN54 MAPK10 MEPE MRPL1 MRPS18C MTHFD2L NAA11 NAAA NAP1L5 NKX6-1 NUDT9 NUP54 ODAPH PAQR3 PARM1 PF4 PF4V1 PIGY PKD2 PLAC8 PPBP PPEF2 PPM1K PRDM8 PRKG2 PTPN13 RASGEF1B RASSF6 RCHY1 SCARB2 SCD5 SDAD1 SEC31A SHROOM3 SLC10A6 SOWAHB SPARCL1 SPP1 STBD1 THAP6 THAP9 TIGD2 TMEM150C USO1 WDFY3

Column: Table1.XLSX-Supplementary_Table_6-Unnamed_14
Caption: Click here for additional data file
Genes (123): ACAP3 ACOT7 ACTRT2 AGRN AJAP1 ANKRD65 ARHGEF16 ATAD3A ATAD3B ATAD3C AURKAIP1 B3GALT6 C1QTNF12 C1orf159 C1orf174 CA6 CALML6 CAMTA1 CCDC27 CCNL2 CDK11A CDK11B CEP104 CFAP74 CHD5 CLSTN1 CPTP CTNNBIP1 DFFB DNAJC11 DVL1 ENO1 ERRFI1 ESPN FAAP20 FNDC10 GABRD GNB1 GPR153 GPR157 H6PD HES2 HES3 HES4 HES5 ICMT INTS11 ISG15 KCNAB2 KLHL17 KLHL21 LRRC47 LZIC MEGF6 MIB2 MMEL1 MMP23B MORN1 MRPL20 MXRA8 NADK NMNAT1 NOC2L NOL9 NPHP4 OR4F16 OR4F29 OR4F5 PANK4 PARK7 PER3 PERM1 PEX10 PHF13 PIK3CD PLCH2 PLEKHG5 PLEKHN1 PRDM16 PRKCZ PRXL2B PUSL1 RBP7 RER1 RERE RNF207 RNF223 RPL22 SAMD11 SCNN1D SDF4 SKI SLC25A33 SLC2A5 SLC2A7 SLC35E2B SLC45A1 SMIM1 SPSB1 SSU72 TAS1R1 TAS1R3 THAP3 TMEM201 TMEM240 TMEM278 TMEM52 TNFRSF14 TNFRSF18 TNFRSF25 TNFRSF4 TNFRSF9 TP73 TPRG1L TTC34 TTLL10 UBE2J2 UBE4B UTS2 VAMP3 VWA1 WRAP73 ZBTB48

Column: Table1.XLSX-Supplementary_Table_6-Unnamed_15
Caption: Click here for additional data file
Genes (63): AACS ADGRD1 ANHX ANKLE2 ARL6IP4 ATP6V0A2 BRI3BP CCDC92 CDK2AP1 CHFR DDX51 DDX55 DHX37 DNAH10 EIF2B1 EP400 FBRSL1 FZD10 GALNT9 GLT1D1 GOLGA3 GTF2H3 KMT5A LRCOL1 MMP17 MPHOSPH9 MTRFR NCOR2 NOC4L OGFOD2 P2RX2 PGAM5 PITPNM2 PIWIL1 POLE PUS1 PXMP2 RAN RFLNA RILPL1 RILPL2 RIMBP2 SBNO1 SCARB1 SFSWAP SLC15A4 SNRNP35 STX2 TCTN2 TMED2 TMEM132B TMEM132C TMEM132D UBC ULK1 ZNF10 ZNF140 ZNF26 ZNF268 ZNF605 ZNF664 ZNF84 ZNF891

Column: Table1.XLSX-Supplementary_Table_6-Unnamed_17
Caption: Click here for additional data file
Genes (107): ACER2 ACO1 ADAMTSL1 AK3 BNC2 BRD10 C9orf72 CAAP1 CCDC171 CD274 CDC37L1 CDKN2A CDKN2B CER1 CNTLN DENND4C DMAC1 DMRT1 DMRT2 DMRT3 DMRTA1 DOCK8 ELAVL2 EQTN ERMP1 FOCAD FOXD4 FREM1 GLDC GLIS3 HACD4 HAUS6 IFNA1 IFNA10 IFNA13 IFNA14 IFNA16 IFNA17 IFNA2 IFNA21 IFNA4 IFNA5 IFNA6 IFNA7 IFNA8 IFNB1 IFNE IFNK IFNW1 IFT74 IL33 INSL4 INSL6 IZUMO3 JAK2 KANK1 KCNV2 KDM4C KLHL9 LINGO2 LRRC19 LURAP1L MLANA MLLT3 MOB3B MPDZ MTAP NDUFB6 NFIB PDCD1LG2 PLAA PLGRKT PLIN2 PLPP6 PSIP1 PTPRD PUM3 RANBP6 RCL1 RFX3 RIC1 RIGI RLN1 RLN2 RPS6 RRAGA SAXO1 SH3GL2 SLC1A1 SLC24A2 SMARCA2 SNAPC3 SPATA6L TAF1L TEK TMEM215 TOPORS TPD52L3 TTC39B TUSC1 TYRP1 TZMP1 UHRF2 VLDLR WASHC1 ZDHHC21 ZNG1A

Column: Table1.XLSX-Supplementary_Table_6-Unnamed_18
Caption: Click here for additional data file
Genes (102): ACAP3 ACOT7 ACTRT2 AGRN AJAP1 ANKRD65 ARHGEF16 ATAD3A ATAD3B ATAD3C AURKAIP1 B3GALT6 C1QTNF12 C1orf159 C1orf174 CALML6 CAMTA1 CCDC27 CCNL2 CDK11A CDK11B CEP104 CFAP74 CHD5 CPTP DFFB DNAJC11 DVL1 ESPN FAAP20 FNDC10 GABRD GNB1 GPR153 HES2 HES3 HES4 HES5 ICMT INTS11 ISG15 KCNAB2 KLHL17 KLHL21 LRRC47 MEGF6 MIB2 MMEL1 MMP23B MORN1 MRPL20 MXRA8 NADK NOC2L NOL9 NPHP4 OR4F16 OR4F29 OR4F5 PANK4 PER3 PERM1 PEX10 PHF13 PLCH2 PLEKHG5 PLEKHN1 PRDM16 PRKCZ PRXL2B PUSL1 RER1 RNF207 RNF223 RPL22 SAMD11 SCNN1D SDF4 SKI SLC35E2B SMIM1 SSU72 TAS1R1 TAS1R3 THAP3 TMEM240 TMEM278 TMEM52 TNFRSF14 TNFRSF18 TNFRSF25 TNFRSF4 TP73 TPRG1L TTC34 TTLL10 UBE2J2 UTS2 VAMP3 VWA1 WRAP73 ZBTB48

Column: Table1.XLSX-Supplementary_Table_7-Unnamed_3
Caption: Click here for additional data file
Genes (8): CCDC57 CD7 CSNK1D OGFOD3 SECTM1 SLC16A3 TEX19 UTS2R

Column: Table1.XLSX-Supplementary_Table_7-Unnamed_5
Caption: Click here for additional data file
Genes (8): ADAMTS4 APOA2 B4GALT3 FCER1G NDUFS2 NR1I3 PCP4L1 TOMM40L

Column: Table1.XLSX-Supplementary_Table_7-Unnamed_10
Caption: Click here for additional data file
Genes (181): AARD ABRA ADCK5 ADCY8 ADGRB1 AGO2 ANGPT1 ANXA13 ARC ARHGAP39 ASAP1 ATAD2 BOP1 C8orf33 C8orf76 C8orf82 CATSPERQ CCDC166 CCN4 CHRAC1 COL14A1 COL22A1 COLEC10 COMMD5 CPSF1 CSMD3 CYC1 CYP11B1 CYP11B2 CYRIB DENND3 DEPTOR DERL1 DGAT1 DNAAF11 DSCC1 EBAG9 EEF1D EFR3A EIF3E EIF3H EMC2 ENPP2 ENY2 EPPK1 EXOSC4 EXT1 FAM135B FAM91A1 FBXL6 FBXO32 FER1L6 FOXH1 GFUS GLI4 GML GPAA1 GPIHBP1 GPR20 GPT GRINA GSDMC GSDMD HAS2 HGH1 HHLA1 HSF1 IQANK1 JRK KCNK9 KCNQ3 KCNV1 KHDRBS3 KIFC2 KLHL38 LRATD2 LRRC14 LRRC24 LY6D LY6E LY6H LY6K LYNX1 LYPD2 MAF1 MAFA MAL2 MAPK15 MED30 MROH1 MROH5 MROH6 MRPL13 MTBP MTSS1 MYC NAPRT NDRG1 NDUFB9 NRBP2 NSMCE2 NTAQ1 NUDCD1 OC90 OPLAH OXR1 PARP10 PHF20L1 PKHD1L1 PLEC POU5F1B PPP1R16A PSCA PTK2 PTP4A3 PUF60 PYCR3 RAD21 RECQL4 RHPN1 RNF139 RPL8 RSPO2 SACK1A SACK1H SAMD12 SCRIB SCRT1 SCX SHARPIN SLA SLC30A8 SLC33A2 SLC39A4 SLC45A4 SLC52A2 SLURP1 SNTB1 SPATC1 SQLE ST3GAL1 SYBU TAF2 TATDN1 TBC1D31 TG THEM6 TIGD5 TMEM65 TMEM71 TMEM74 TNFRSF11B TONSL TOP1MT TRAPPC9 TRHR TRIB1 TRPS1 TSNARE1 TYW2 UTP23 VPS28 WASHC5 WDR97 ZC3H3 ZFAT ZFP41 ZFTRAF1 ZHX1 ZHX1-C8orf76 ZHX2 ZNF16 ZNF250 ZNF251 ZNF34 ZNF517 ZNF572 ZNF623 ZNF696 ZNF7 ZNF707

Column: Table1.XLSX-Supplementary_Table_7-Unnamed_13
Caption: Click here for additional data file
Genes (6): AKAP8 AKAP8L BRD4 PGLYRP2 RASAL3 WIZ

Column: Table1.XLSX-Supplementary_Table_7-Unnamed_18
Caption: Click here for additional data file
Genes (44): BLOC1S5 BMP6 BPHL CAGE1 CDYL DSP DUSP22 ECI2 EEF1E1 EXOC2 F13A1 FAM217A FAM50B FARS2 FOXC1 FOXF2 FOXQ1 GMDS HUS1B IRF4 LY86 LYRM4 MYLK4 NQO2 NRN1 PPP1R3G PRP4K PSMG4 PXDC1 RIOK1 RIPK1 RPP40 RREB1 SERPINB1 SERPINB6 SERPINB9 SLC22A23 SLC35B3 SNRNP48 SSR1 TUBB2A TUBB2B TXNDC5 WRNIP1

Column: Table1.XLSX-Supplementary_Table_7-Unnamed_21
Caption: Click here for additional data file
Genes (10): AGAP2 AVIL CDK4 CTDSP2 CYP27B1 EEF1AKMT3 METTL1 OS9 TSFM TSPAN31

Column: Table1.XLSX-Supplementary_Table_8-Unnamed_1
Caption: Click here for additional data file
Genes (30): ALOX12B ALOX15B ALOXE3 ARHGEF15 AURKB BORCS6 CCDC42 CNTROB CTC1 GUCY2D HES7 KCNAB3 KRABD2 MFSD6L MYH10 NDEL1 NTN1 ODF4 PER1 PFAS PIK3R5 PIK3R6 RANGRF RNF222 RPL26 SLC25A35 SPDYE4 TMEM107 TRAPPC1 VAMP2

Column: Table1.XLSX-Supplementary_Table_8-Unnamed_5
Caption: Click here for additional data file
Genes (40): ACSL1 ANKRD37 CASP3 CCDC110 CDKN2AIP CENPU CFAP96 CFAP97 CLDN22 CLDN24 CYP4V2 DCTD DUX4 ENPP6 F11 FAM149A FAT1 FRG1 FRG2 HELT ING2 IRF2 KLKB1 LRP2BP MTNR1A PDLIM3 PRIMPOL RWDD4 SLC25A4 SNX25 SORBS2 STOX2 TENM3 TLR3 TRAPPC11 TRIML1 TRIML2 UFSP2 WWC2 ZFP42

Column: Table1.XLSX-Supplementary_Table_8-Unnamed_8
Caption: Click here for additional data file
Genes (48): ADH1A ADH1B ADH1C ADH4 ADH5 ADH6 ADH7 AIMP1 ARHGEF38 BANK1 BDH2 BMPR1B C4orf17 CENPE CISD2 CXXC4 DAPP1 DDIT4L DKK2 DNAJB14 EIF4E EMCN GIMD1 GSTCD H2AZ1 INTS12 LAMTOR3 MANBA METAP1 MTTP NFKB1 NPNT PAPSS1 PDHA2 PPA2 PPP3CA RAP1GDS1 SLC39A8 SLC9B1 SLC9B2 STPG2 TACR3 TBCK TET2 TRMT10A TSPAN5 UBE2D3 UNC5C

Column: Table1.XLSX-Supplementary_Table_8-Unnamed_10
Caption: Click here for additional data file
Genes (23): ACVR2A ARL5A ARL6IP6 CACNB4 EPC2 FMNL2 GALNT13 KCNJ3 KIF5C LYPD6 LYPD6B MBD5 MMADHC NEB NMI ORC4 PRPF40A RBM43 RIF1 RND3 RPRM STAM2 TNFAIP6

Column: Table1.XLSX-Supplementary_Table_8-Unnamed_11
Caption: Click here for additional data file
Genes (114): ACAA2 ADNP2 ALPK2 ATP8B1 ATP9B BCL2 BOD1L2 C18orf32 C18orf54 C18orf63 CBLN2 CCBE1 CCDC102B CCDC68 CD226 CDH19 CDH20 CDH7 CFAP53 CNDP1 CNDP2 CPLX4 CTDP1 CTIF CXXC1 CYB5A DCC DIPK1C DOK6 DSEL DYM DYNAP ELAC1 ELOA2 FBXO15 FECH GALR1 GRP HDHD2 HMSD HSBP1L1 IER3IP1 KATNAL2 KCNG2 KDSR LIPG LMAN1 MALT1 MAPK4 MBD1 MBD2 MBP MC4R ME2 MEX3C MRO MYO5B NARS1 NEDD4L NETO1 NFATC1 ONECUT2 PARD6G PHLPP1 PIAS2 PIGN PMAIP1 POLI PTGR3 RAB27B RAX RBFA RELCH RNF152 RPL17 RPL17-C18orf32 RTTN SALL3 SEC11C SERPINB10 SERPINB11 SERPINB12 SERPINB13 SERPINB2 SERPINB3 SERPINB4 SERPINB5 SERPINB7 SERPINB8 SKA1 SKOR2 SLC66A2 SMAD2 SMAD4 SMAD7 SMIM21 SOCS6 ST8SIA3 STARD6 TCF4 TIMM21 TMX3 TNFRSF11A TSHZ1 TXNL1 TXNL4A VPS4B WDR7 ZBTB7C ZCCHC2 ZNF236 ZNF407 ZNF516 ZNF532

Column: Table1.XLSX-Supplementary_Table_8-Unnamed_13
Caption: Click here for additional data file
Genes (41): ABHD6 ACOX2 ADAMTS9 APPL1 ARF4 ARHGEF3 ASB14 ATXN7 C3orf49 CADPS CCDC66 CEP15 CFAP20DC DENND6A DNAH12 DNASE1L3 ERC2 FAM107A FAM3D FEZF2 FHIT FLNB HESX1 IL17RD KCTD6 LRIG1 MAGI1 PDE12 PDHB PRICKLE2 PSMD6 PTPRG PXK RPP14 SLC25A26 SLMAP SNTN SPATA12 SYNPR TASOR THOC7

Column: Table1.XLSX-Supplementary_Table_8-Unnamed_14
Caption: Click here for additional data file
Genes (318): AASDHPPT ABCG4 ACAD8 ACAT1 ACRV1 ADAMTS15 ADAMTS8 ALG9 ALKBH8 AMOTL1 ANGPTL5 ANKK1 ANKRD49 APLP2 APOA1 APOA4 APOA5 APOC3 ARCN1 ARHGAP20 ARHGAP32 ARHGAP42 ARHGEF12 ATM ATP5MG B3GAT1 BACE1 BARX2 BCL9L BCO2 BIRC2 BIRC3 BKGD BLID BSX BTG4 BUD13 C11orf52 C11orf65 C11orf71 C11orf87 C11orf97 C1QTNF5 C2CD2L CADM1 CARD16 CARD18 CASP1 CASP12 CASP4 CASP5 CBL CCDC15 CCDC82 CD3D CD3E CD3G CDON CENATAC CEP126 CEP164 CEP295 CEP57 CFAP300 CFAP68 CHEK1 CHORDC1 CLDN25 CLMP CNTN5 CRTAM CRYAB CTSC CUL5 CWC15 CWF19L2 CXCR5 DCPS DCUN1D5 DDI1 DDX10 DDX25 DDX6 DEUP1 DIXDC1 DLAT DPAGT1 DRC12 DRD2 DSCAML1 DYNC2H1 EI24 ELMOD1 ENDOD1 ESAM ETS1 EXPH5 FAM76B FAT3 FDX1 FDXACB1 FEZ1 FLI1 FOXR1 FOXRED1 FUT4 FXYD2 FXYD6 FXYD6-FXYD2 FYRD1 GLB1L2 GLB1L3 GPR83 GRAMD1B GRIA4 GRIK4 GRM5 GUCY1A2 H2AX HEPACAM HEPHL1 HEPN1 HINFP HMBS HOATZ HSPA8 HSPB2 HTR3A HTR3B HYLS1 HYOU1 IFT46 IGSF9B IL10RA IL18 IZUMO1R JAM3 JAML JHY JRKL KBTBD3 KCNJ1 KCNJ5 KDM4D KDM4E KIRREL3 KMT2A LAYN MAML2 MCAM MED17 MMP1 MMP10 MMP12 MMP13 MMP20 MMP27 MMP3 MMP7 MMP8 MPZL2 MPZL3 MRE11 MSANTD2 MSANTD4 MTMR2 MTNR1B NAALAD2 NCAM1 NCAPD3 NECTIN1 NFRKB NHERF4 NKAPD1 NLRX1 NNMT NOX4 NPAT NRGN NTM NXPE1 NXPE2 NXPE4 OAF OPCML OR10G4 OR10G7 OR10G8 OR10G9 OR10S1 OR4D5 OR6M1 OR6T1 OR6X1 OR8A1 OR8B12 OR8B2 OR8B3 OR8B4 OR8B8 OR8D1 OR8D2 OR8D4 OR8G1 OR8G5 PAFAH1B2 PANX1 PANX3 PATE1 PATE2 PATE3 PATE4 PCSK7 PDGFD PGR PHLDB1 PIH1D2 PIWIL4 PKNOX2 PLET1 POGLUT3 POU2AF1 POU2AF2 POU2AF3 POU2F3 PPP2R1B PRDM10 PTS PUS3 RAB38 RAB39A RBM7 RDX REXO2 RNF214 RNF26 ROBO3 ROBO4 RPS25 RPUSD4 SC5D SCN2B SCN3B SCN4B SDHD SESN3 SIAE SIDT2 SIK2 SIK3 SIRAL1 SLC35F2 SLC36A4 SLC37A2 SLC37A4 SLN SMCO4 SMIM35 SNX19 SORL1 SPA17 SPATA19 SRPRA SRSF8 ST14 ST3GAL4 STT3A TAF1D TAGLN TBCEL TECTA TEX12 THY1 THYN1 TIMM8B TIRAP TLCD5 TMEM123 TMEM218 TMEM225 TMEM25 TMEM45B TMPRSS13 TMPRSS4 TMPRSS5 TP53AIP1 TRAPPC4 TREH TRIM29 TRIM49 TRIM49C TRIM49D1 TRIM49D2 TRIM64 TRIM64B TRIM77 TRPC6 TTC12 TTC36 TYR UBASH3B UBE4A UBTFL1 UPK2 USP2 USP28 VPS11 VPS26B VSIG2 VSTM5 VWA5A YAP1 ZBTB16 ZBTB44 ZC3H12C ZNF202 ZPR1 ZW10

Column: Table1.XLSX-Supplementary_Table_8-Unnamed_17
Caption: Click here for additional data file
Genes (177): AARS1 ACD ADAMTS18 ADAT1 AGRP AP1G1 ATMIN ATP6V0D1 ATXN1L B3GNT9 BCAR1 BCO1 BEAN1 C16orf46 C16orf86 CA7 CALB2 CARMIL2 CBFB CDH1 CDH11 CDH16 CDH3 CDH5 CDH8 CDYL2 CENPN CENPT CES2 CES3 CES4A CFDP1 CHST4 CHST5 CHST6 CHTF8 CIAO2B CKLF CKLF-CMTM1 CLEC18A CLEC18B CLEC18C CLEC3A CMC2 CMTM1 CMTM2 CMTM3 CMTM4 CMTR2 CNOT1 CNTNAP4 COG4 COG8 CTCF CTRB1 CTRB2 CTRL CYB5B DDX19A DDX19B DDX28 DHODH DHX38 DPEP2 DPEP3 DUS2 DYNC1LI2 DYNLRB2 E2F4 EDC4 ELMO3 ENKD1 ESRP2 EXOC3L1 EXOSC6 FA2H FBXL8 FCSK FHOD1 GABARAPL2 GAN GCSH GFOD2 GINS3 GLG1 GOT2 HAS3 HP HPR HSD11B2 HSF4 HYDIN IL34 IST1 KARS1 KCTD19 LCAT LDHD LRRC36 MAF MARVELD3 MATCAP1 MLKL MON1B MTSS2 NAE1 NDRG4 NFAT5 NFATC3 NIP7 NOB1 NOL3 NPIPB15 NQO1 NRN1L NUDT7 NUTF2 PARD6A PDF PDP2 PDPR PHAF1 PHLPP2 PKD1L2 PKD1L3 PLA2G15 PLEKHG4 PMFBP1 PRMT7 PSKH1 PSMB10 PSMD7 RANBP10 RFWD3 RIPOR1 RRAD SETD6 SF3B3 SLC12A4 SLC38A7 SLC7A6 SLC7A6OS SLC9A5 SMPD3 SNTB2 ST3GAL2 SYCE1L TANGO6 TAT TERB1 TERF2 TERF2IP THAP11 TK2 TMED6 TMEM170A TMEM208 TMEM231 TPPP3 TRADD TSNAXIP1 TXNL4B UTP4 VAC14 VAT1L VPS4A WDR59 WWOX WWP2 ZDHHC1 ZFHX3 ZFP1 ZFP90 ZNF19 ZNF23 ZNF821 ZNRF1

Column: Table1.XLSX-Supplementary_Table_8-Unnamed_19
Caption: Click here for additional data file
Genes (44): ADSS1 AHNAK2 AKT1 AMN ASPG ATP5MJ BAG5 BRF1 BTBD6 C14orf180 CDC42BPB CDCA4 CEP170B CKB CLBA1 COA8 CRIP1 CRIP2 EIF5 EXOC3L4 GPR132 INF2 JAG2 KIF26A KLC1 MARK3 MTA1 NUDT14 PACS2 PLD4 PPP1R13B RD3L SIVA1 TDRD9 TEDC1 TEX22 TMEM121 TMEM179 TNFAIP2 TRAF3 TRMT61A XRCC3 ZBTB42 ZFYVE21

Column: Table1.XLSX-Supplementary_Table_8-Unnamed_20
Caption: Click here for additional data file
Genes (220): ADAM28 ADAM7 ADAM9 ADAMDEC1 ADGRA2 ADRA1A ADRB3 AGPAT5 ANGPT2 ARHGEF10 ASAH1 ASH2L ATP6V1B2 BAG4 BIN3 BLK BMP1 BNIP3L BRF2 C8orf48 C8orf58 C8orf74 CCAR2 CCDC25 CDCA2 CHMP7 CHRNA2 CLDN23 CLN8 CLU CNOT7 CSGALNACT1 CSMD1 CTSB DCTN6 DDHD2 DEFA1 DEFA1B DEFA3 DEFA4 DEFA5 DEFA6 DEFB1 DEFB103A DEFB104A DEFB105A DEFB106A DEFB107A DEFB109B DEFB130A DEFB134 DEFB135 DEFB136 DEFB4A DEFB4B DLC1 DLGAP2 DMTN DOCK5 DOK2 DPYSL2 DUSP26 DUSP4 EBF2 EGR3 EIF4EBP1 ELP3 ENTPD4 EPHX2 ERI1 ERICH1 ERLIN2 ESCO2 EXTL3 FAM167A FAM86B1 FAM86B2 FAM90A10 FAM90A7 FBXO16 FBXO25 FDFT1 FGF17 FGF20 FGFR1 FGL1 FHIP2B FZD3 GATA4 GFRA2 GNRH1 GOT1L1 GSR GTF2E2 HMBOX1 HR HTRA4 INTS10 INTS9 KBTBD11 KCNU1 KCTD9 KIF13B LEPROTL1 LETM2 LGI3 LONRF1 LOXL2 LPL LSM1 LZTS1 MAK16 MBOAT4 MCPH1 MFHAS1 MICU3 MSR1 MSRA MTMR7 MTMR9 MTUS1 MYOM2 NAT1 NAT2 NEFL NEFM NEIL2 NKX2-6 NKX3-1 NPM2 NRG1 NSD3 NUDT18 NUGGC OR4F21 PBK PCM1 PDGFRL PDLIM2 PEBP4 PHYHIP PINX1 PIWIL2 PLEKHA2 PLPBP PLPP5 PNMA2 PNOC POFUT3 POLR3D PPP1R3B PPP2CB PPP2R2A PPP3CC PRAG1 PRR23D1 PRR23D2 PRSS55 PSD3 PTK2B PURG R3HCC1 RAB11FIP1 RBPMS REEP4 RHOBTB2 RNF122 RP1L1 SARAF SCARA3 SCARA5 SFTPC SGCZ SH2D4A SLC18A1 SLC25A37 SLC35G5 SLC39A14 SLC7A2 SMIM18 SORBS3 SOX7 SPAG11A SPAG11B STAR STC1 STMN4 TACC1 TDRP TEX15 TM2D2 TNFRSF10A TNFRSF10B TNFRSF10C TNFRSF10D TNKS TRIM35 TRMT9B TTI2 TUSC3 UBXN8 UNC5D USP17L1 USP17L2 USP17L3 USP17L4 USP17L7 USP17L8 VPS37A WRN XKR5 XKR6 XPO7 ZDHHC2 ZNF395 ZNF596 ZNF703 ZNF705B ZNF705D ZNF705G

Column: Table1.XLSX-Supplementary_Table_8-Unnamed_21
Caption: Click here for additional data file
Genes (38): ACR ADM2 ALG12 ARSA BRD1 CERK CHKB CIMAP1B CPT1B CRELD2 DENND6B HDAC10 IL17REL KLHDC7B LMF2 MAPK11 MAPK12 MAPK8IP2 MIOX MLC1 MOV10L1 NCAPH2 PANX2 PIM3 PLXNB2 PPP6R2 RABL2B SBF1 SCO2 SELENOO SHANK3 SYCE3 TAFA5 TBC1D22A TRABD TUBGCP6 TYMP ZBED4

Column: Table1.XLSX-Supplementary_Table_8-Unnamed_22
Caption: Click here for additional data file
Genes (375): ABRACL ACAT2 ADAT2 ADGB ADGRB3 ADGRG6 AFG1L AGPAT4 AHI1 AIG1 AK9 AKAP12 AKAP7 AKIRIN2 ALDH8A1 AMD1 ANKRD6 ARFGEF3 ARG1 ARHGAP18 ARID1B ARMC2 ASCC3 ASF1A ATG5 B3GAT2 BACH2 BCKDHB BCLAF1 BEND3 C6orf163 C6orf58 CALHM4 CALHM5 CALHM6 CASP8AP2 CCDC170 CCDC28A CCN2 CCN6 CCNC CD109 CD164 CD24 CDC40 CDC50A CDK19 CENPW CEP162 CEP57L1 CEP85L CFAP206 CGA CGAS CITED2 CLDN20 CLVS2 CNKSR3 CNR1 COL10A1 COL12A1 COL19A1 COL9A1 COQ3 COX7A2 CTAGE9 CYB5R4 DCBLD1 DCPH1 DDO DDX43 DOP1A DPPA5 DSE DYNLT1 ECHDC1 ECT2L EEF1A1 ELOVL4 ENPP1 ENPP3 EPB41L2 EPHA7 EPM2A ESR1 EYA4 EZR FABP7 FAM135A FAM162B FAM184A FAM229B FAXC FBXL4 FBXO30 FBXO5 FHL5 FIG4 FILIP1 FNDC1 FOXO3 FRK FUCA2 FUT9 FYN GABRR1 GABRR2 GINM1 GJA1 GJA10 GJB7 GOPC GPR6 GPR63 GPRC6A GRIK2 GRM1 GTF2H5 GTF3C6 HACE1 HBS1L HDAC2 HDDC2 HEBP2 HECA HEY2 HINT3 HIVEP2 HMGN3 HS3ST5 HSF2 HTR1B HTR1E IBTK IFNGR1 IGF2R IL20RA IL22RA2 IMPG1 IPCEF1 IRAK1BP1 IYD KATNA1 KCNQ5 KHDC1 KHDC1L KHDC3L KIAA0408 KLHL32 KPNA5 L3MBTL3 LAMA2 LAMA4 LATS1 LCA5 LIN28B LMBRD1 LPA LRP11 LTV1 LYRM2 MAN1A1 MANEA MAP3K4 MAP3K5 MAP3K7 MAP7 MARCKS MAS1 MCHR2 MCM9 MDN1 ME1 MED23 MEI4 METTL24 MICAL1 MMS22L MOXD1 MRAP2 MRPL18 MTCL3 MTFR2 MTHFD1L MTO1 MTRES1 MTRF1L MYB MYCT1 MYO6 NCOA7 NDUFAF4 NHSL1 NKAIN2 NMBR NOX3 NR2E1 NT5DC1 NT5E NUP43 NUS1 OGFRL1 OLIG3 OOEP OPRM1 OR2A4 ORC3 OSTM1 PACRG PBOV1 PCMT1 PDE7B PDSS2 PERP PEX3 PEX7 PGM3 PHACTR2 PHIP PKIB PLAGL1 PLEKHG1 PLG PLN PM20D2 PNISR PNLDC1 PNRC1 POPDC1 POPDC3 POU3F2 PPIL4 PPIL6 PPP1R14C PRDM1 PRDM13 PREP PRKN PRSS35 PTPRK QKI QRSL1 RAB32 RAET1E RAET1G RAET1L RARS2 REPS1 REV3L RFPL4B RFX6 RGS17 RIMS1 RIPPLY2 RMND1 RNF146 RNF217 RNGTT ROS1 RPF2 RPS12 RRAGD RSPH3 RSPH4A RSPO3 RTN4IP1 RWDD1 RWDD2A SAMD3 SAMD5 SASH1 SCAF8 SCML4 SDHAF4 SEC63 SENP6 SERAC1 SERINC1 SESN1 SF3B5 SGK1 SH3BGRL2 SHPRH SIM1 SLC16A10 SLC17A5 SLC18B1 SLC22A1 SLC22A16 SLC22A2 SLC22A3 SLC2A12 SLC35A1 SLC35D3 SLC35F1 SLC60A2 SMAP1 SMIM8 SMLR1 SMPD2 SMPDL3A SNAP91 SNX14 SNX3 SNX9 SOBP SOD2 SPACA1 SRSF12 STX11 STX7 STXBP5 SUMO4 SYNCRIP SYNE1 SYNJ2 SYTL3 TAAR1 TAAR2 TAAR5 TAAR6 TAAR8 TAAR9 TAB2 TAGAP TBC1D32 TBPL1 TBX18 TCF21 TCP1 TENT5A TFB1M THEMIS TIAM2 TMEM181 TMEM200A TMEM242 TMEM244 TNFAIP3 TPBG TPD52L1 TRAF3IP2 TRAPPC3L TRDN TRMT11 TSPYL1 TSPYL4 TSTD3P TTK TUBE1 TULP4 TXLNB UBE2J1 UBE3D UFL1 ULBP1 ULBP2 ULBP3 USP45 UST UTRN VGLL2 VIP VNN1 VNN2 VTA1 WASF1 WTAP ZBTB2 ZBTB24 ZC2HC1B ZC3H12D ZDHHC14 ZNF292 ZUP1
